Gene lists read by software from the paper's tables and supplementary files (Rummagene). Names were converted to human gene symbols, whatever the organism studied; row order is not kept.

Genes (10): CRYAB DAXX DNAJB6 HSPA1A HSPA8 HSPD1 NPM1 SERPINH1 SSRP1 TRAP1
Column: ijms-20-05794.nxml--Hallmark
Caption: the biology of GBM (HSPs and their respective function in GBM are listed in **Table 1**)  Role of HSPs and co-chaperones in glioblastoma (GBM) biology. GSCs, glioblastoma stem-like cells; EMT, epithelial–mesenchymal transitionHSP47HSP60DnaJHOPModulates self-renewal and proliferation of GSCs [104]FACTDAXXTRAP1Bag3HSC71HSP70HSPB5NPM1HSP5A

Paper: PMC6888131
